Paper: PMC12109992
Source: Rummagene, which extracts columns of genes from supplementary tables. Genes are given as human symbols even where the study used another organism, and not in the table's order.

Column: cimb-47-00360.nxml-Table_1-Gene_Name
Genes (13): IBSP ALPL COL1A2 RUNX2 ATF3 ACTB JUN BGLAP SMAD4 SPARC SMAD2 SMAD3 RAF1
